Paper: PMC9528698 (part 3 of 51)
Source: Rummagene, which extracts columns of genes from supplementary tables. Genes are given as human symbols even where the study used another organism, and not in the table's order.

Column: NIHMS1835045-supplement-Supp_table_6Supp_table.xlsx-Sheet1-vCM5_gene_symbol
Caption: described (vCM1.0-5; (4)) and four new cardiomyocyte states: vCM1.1, 1.2, 1.3, 3.1 (Fig. 2A-B, **Table S6**)
Genes (94): ABCA6, ACTA2, ADAMTSL3, ADGRB3, AKT3, ANKS1B, ANO2, APBB2, ARHGAP15, ARHGAP6, ASAP2, BICC1, BMP5, BNC2, C7, CALCRL, CDH19, CLMN, COL1A2, COL5A2, COL6A2, COL8A1, CPE, CPM, DACH1, DCN, DENND2A, DLC1, EBF1, EBF2, EGFL7, EGFLAM, EGFR, ELMO1, EPB41L2, EPHA3, EPS8, FLT1, FN1, FRMD3, GLIS3, GNAQ, GRK5, GUCY1A2, ID3, IGFBP7, IRAK3, ITGA1, ITPR1, KCNAB1, LDB2, LHFPL6, MAML2, MAPK10, MECOM, MGLL, MGP, MYO1B, NCAM2, NEGR1, NFASC, NR2F2, PDGFRB, PID1, PITPNC1, PLA2G5, PLCB1, PLXDC2, PREX2, PTPN13, PTPRB, RAD51B, RAPGEF5, RGS5, RIPOR3, RNF152, ROBO1, RORA, SASH1, SCN7A, SGIP1, SLC9A9, SLIT2, SOX5, SPARC, SPARCL1, ST6GALNAC3, TACC1, TCF4, TFPI, TRPS1, TSHZ2, UNC5C, ZFHX3

Column: NIHMS1835045-supplement-Supp_table_28_5.xlsx-control_LMNA-Gene
Genes (206): ADA, ADAMTS6, ADAMTS9, ADCY6, ADCYAP1R1, ADH1B, AGT, AHI1, AHR, AKIP1, ALG2, ANGPT2, ANKRD2, AQP7, ARHGAP29, BAHCC1, BCL3, BHLHE40, BICDL1, BMP5, C1R, CAVIN2, CCL2, CD44, CDC37, CDON, CFAP97, CFD, CIAO1, CMTM8, CNTN5, COL15A1, COL1A1, COL1A2, COL27A1, COL6A2, COXFA4L2, CSF1R, CSKMT, DDIT3, DDX39A, DIO2, DNTTIP2, DPH6, DTX3, EDA, EDNRA, EFCAB5, EID1, EMILIN1, ENPP1, EPHA2, EPHB6, EPHX1, EPHX3, FAM110B, FAM43A, FGF10, FGF12, FHOD3, FLOT1, FSD2, G0S2, GABBR2, GATM, GGT5, GORAB, GPER1, GRIN3A, GRXCR2, GSTK1, HGF, HIC1, HMGN3, HNRNPAB, IER5L, IGFBP5, IL34, IL6R, IMP4, ISYNA1, ITPKB, ITPRID1, KANK3, KCNJ8, KCNQ1, LBH, LDHA, LGALS2, LRP4, MAOA, MAP3K8, MAPT, MCAM, MCC, MCFD2, MCRS1, MEF2C, MEST, MGLL, MGST1, MID1IP1, MIDN, MOV10, MPPED2, MRPS11, MSC, MT-ATP6, MT-ND1, MT-ND3, MTCH1, MTUS2, MYH15, MYH6, NAGLU, NAV1, NCAM1, NCBP2AS2, NGF, NID2, NOP16, NOTCH3, NPY1R, NT5DC2, NUAK1, OLFM2, OPA3, OSBPL10, OSMR, PACSIN3, PARP14, PCOLCE, PDE10A, PDE1A, PDE4B, PDE4DIP, PDE7B, PDGFRB, PHLDB2, PIP4K2C, PLA2G2A, PLAC9, PLCXD3, PLEKHG3, PNKP, PNRC1, POLR2M, POU5F1, PPP1R18, PTGES2, PTGIR, PTMA, PTP4A3, PURA, RAD23A, RBFOX1, RELB, REM1, RHOJ, RIC3, RLIG1, RPS29, SATL1, SCO1, SH2D3C, SLC22A3, SLC2A4, SLC36A4, SLC6A9, SLC7A5, SNCG, SON, SPHKAP, SPRY1, SPTB, SREBF1, SRPX2, SRRT, SSTR2, ST3GAL5, ST8SIA1, STAC, STARD8, STX16, STXBP6, SYNPO2, SYPL2, TBX3, TECRL, TEX14, TGFBI, TIMP1, TINAGL1, TM4SF1, TMEM214, TMEM87B, TNFAIP6, TNFAIP8, TOB1, TP53I11, TRPC3, TTC7A, VSIR, ZNF22, ZNF423, ZNF521

Column: NIHMS1835045-supplement-Supp_table_28_5.xlsx-control_PKP2-Gene
Genes (338): ABCF1, ABHD13, ABHD14B, ADA, ADAMTS9, ADCY6, ADCYAP1R1, ADH1B, AHI1, AKR1E2, ANGPT2, ANKRD13D, AP2A1, AQP7, ARFGAP2, ARHGEF2, ARHGEF40, ARPC5, ASB13, ATG2A, ATXN7L3, BCAM, BICDL1, BMP5, BRD9, BTBD19, C14orf180, CALHM2, CAMK2N1, CAPN1, CBX3, CBX5, CCDC183, CCL2, CD163L1, CD46, CDH2, CDH20, CDON, CENATAC, CFAP97, CHD3, CHD4, CHRM2, CIAO1, CLK2, CLVS2, CMYA5, CNOT12, CNTN5, COL1A1, COL1A2, COL27A1, COL6A2, COPB2, COPS6, COQ6, CPNE5, CRHR2, CRIPT, CTDSP1, CWC25, CYRIA, DCAF15, DDX18, DDX21, DDX46, DHFR, DHX16, DHX33, DMAC2, DNAAF2, DNTTIP2, DPH6, DTX3, DUS3L, EDNRA, EIF2S2, EIF3J, EIF5B, ENTR1, EPHA2, EPHB6, EPHX3, ESAM, FAM110B, FAM217B, FAM43A, FAM50A, FBLIM1, FDFT1, FGF10, FGF12, FHOD3, FKBP10, FLOT1, FPGS, FSAF1, FTSJ1, FZD4, G0S2, GABBR2, GABRR2, GAS2, GATM, GFUS, GGT5, GNL3, GPAT2, GPATCH2, GPC1, GPR20, GRIN3A, GRXCR2, GTPBP8, GUSB, H3-3A, H4C3, HGF, HIC1, HNRNPA2B1, HNRNPAB, HNRNPDL, IER5L, IFI16, IFIT3, IMP4, IMPA2, IRAK4, ISYNA1, ITGA3, ITPRID1, KANK2, KCNJ8, KIAA0040, KIN, KLHL31, KLHL5, KMT2B, LDHAL6A, LGALS2, LGALSL, LIPA, LIPI, LRP4, LRRC39, LTBR, MACROH2A2, MAOA, MAP1A, MAP3K8, MAPT, MATCAP1, MCAM, MCC, MCM10, MCRS1, MEF2C, MEST, MIDN, MIF4GD, MLX, MOV10, MPDU1, MPG, MRM2, MRPL34, MT-ATP6, MT-ND3, MT-ND5, MTCH1, MTHFR, MTUS2, MTX3, MUS81, MYBPC3, MYH15, MYH6, MYL6, MYL7, MYOZ2, NAB1, NACC2, NAGLU, NAPA, NARS1, NAV1, NCAPH2, NEBL, NFATC4, NGF, NID2, NKAPL, NOC2L, NOTCH3, NPY1R, NR2F2, NT5DC2, NUAK1, NUCLEOLIN, NUP42, OAF, OLFM2, OSBPL10, OSMR, PACSIN3, PALM, PDE10A, PDGFRB, PDZK1, PEX10, PGP, PHF1, PIH1D1, PIP4K2C, PJVK, PLA2G2A, PLAC9, PLCXD3, PLEKHG3, PNKP, PNN, PNRC1, POLD2, PPM1L, PPP1R10, PPP1R12C, PPP1R17, PPP1R3B, PRXL2C, PTGES2, PTGIR, PTMA, PTP4A3, PURA, RAD23A, RASL11A, RASL12, RBM24, RBM28, REM1, REXO4, RGL3, RGS16, RHBDF1, RIC3, RING1, RMND1, RMND5B, RPS6KL1, RRP8, RSL1D1, RUSC1, RYR2, SEC24D, SERPINE3, SGMS2, SH2B3, SH2D3C, SIPA1L2, SLC24A1, SLC29A1, SLC4A3, SLC50A1, SLC7A5, SMIM10, SMNDC1, SMYD1, SNCG, SOCS5, SON, SORBS3, SPAG1, SPRTN, SPRY1, SRC, SREBF1, SRPX2, SRRM2, SRRT, SRSF10, SSBP4, SSTR2, ST3GAL5, STARD8, STX16, SURF1, SYNGAP1, SYNPO2, SYPL2, TAF1D, TAF7, TBX2, TBX3, TCF25, TCIRG1, TDG, TECRL, TFAM, THBS4, TIGAR, TIMM8B, TINAGL1, TMEM214, TMEM223, TMEM63A, TMEM87B, TNFRSF1B, TOB1, TP53I11, TPM2, TPRG1, TRDMT1, TRDN, TRIP10, TRMT10C, TTC7A, TTYH1, TUBGCP2, UBXN1, UQCRFS1, USP1, VASN, VPS36, VPS9D1, WASHC1, XPA, ZBTB24, ZBTB48, ZNF22, ZNF322, ZNF335, ZNF385A, ZNF423, ZNF521, ZNF677, ZNF830, ZRANB2

Column: NIHMS1835045-supplement-Supp_table_28_5.xlsx-control_PVneg-Gene
Genes (57): ACAA1, ACTR1B, ADAMTS9, AHI1, AQP7, C14orf180, CCL2, CCNL1, CDC37, CDK11A, CIAO1, COL1A2, COL6A2, COPB2, COPS6, DDX21, EIF2B4, G0S2, GNL3, GPC1, GRXCR2, HNRNPA2B1, HNRNPDL, IER5L, ISYNA1, MAP3K8, MATCAP1, METTL17, MPDU1, MTCH1, MXRA8, MYH6, NARS1, NAT9, NGF, PCOLCE, PHF1, PLA2G2A, PNN, PNRC1, PTMA, PTP4A3, RHBDF1, RHOT2, RPS6KL1, SAT1, SLC29A1, SNCG, SOCS3, SON, STX16, TOB1, TPM2, TUBA1B, USP16, ZNF830, ZRANB2

Column: NIHMS1835045-supplement-Supp_table_28_5.xlsx-control_RBM20-Gene
Genes (48): ADA, ADAMTS6, ADAMTS9, BICDL1, CCL2, CD44, CDON, COL1A1, COL27A1, DENND2A, FAM43A, G0S2, GABBR2, GABRR2, GGT5, GPR20, GRIN3A, GRXCR2, HIC1, IER5L, ISYNA1, KIAA0040, MAPT, MCC, MEST, MOV10, MSC, NGF, NID2, NOTCH3, OLFM2, OPA3, OSBPL10, PDGFRB, PLA2G2A, PLEKHG3, PTP4A3, RAB3D, REM1, SH2D3C, SNCG, SSBP4, SSTR2, ST3GAL5, STX16, TTYH1, ZNF423, ZNF521

Column: NIHMS1835045-supplement-Supp_table_28_5.xlsx-control_TTN-Gene
Genes (132): ADA, ADAMTS4, ADAMTS6, ADAMTS9, ADCY6, AKR1A1, ANGPT2, BICDL1, BTBD19, C11orf96, C1R, C7, CCL2, CD44, CDH20, CFD, CMTM8, CNTN5, COL1A1, COL27A1, COL6A2, CSF1R, DDX21, EDA, EFCAB5, EPHA2, FAM110B, FAM43A, FBLIM1, FGF10, G0S2, GABBR2, GGT5, GPAT2, GPR20, GPRC5C, GRIK1, GRIN3A, GRXCR2, HGF, HIC1, ISYNA1, ITPRID1, KAZN, KCNJ8, KCNQ1, LDHAL6A, LGALS2, LGALSL, LIN7B, LIPI, LTBR, LURAP1L, MACROH2A2, MAOA, MAP3K8, MAPT, MCAM, MCC, MCM10, MEST, MGST1, MIDN, MSC, MT1A, MT1M, MT2A, MXRA8, MYC, MYH6, MYL6, NAV1, NGF, NID2, NOTCH3, NR2F2, NT5DC2, NUAK1, OLFM2, OSBPL10, OSMR, PAPPA2, PCOLCE, PDE10A, PDGFRB, PGCKA1, PHYHIPL, PLA2G2A, PLEKHG3, PNKP, PNRC1, PPP1R17, PRKCH, PRXL2C, PTMA, PTP4A3, PTPA, RAB3D, REM1, SAMD1, SEC24D, SERPINE3, SH2B3, SH2D3C, SLC6A9, SLC7A5, SLIT3, SNCG, SREBF1, SRRT, SSBP4, SSTR2, ST3GAL5, STAC, STX16, SYNGAP1, SYNPO2, SYPL2, TEX14, TGFBI, TINAGL1, TOB1, TP53I11, TRPC3, TTC7A, TTYH1, VASP, ZNF22, ZNF35, ZNF385A, ZNF423, ZNF521

Column: NIHMS1835045-supplement-Supp_table_11_2.xlsx-control_LMNA-Gene
Genes (1268): A2M, A4GALT, ABCA7, ABCB9, ABCG1, ABHD11, ABLIM2, ABR, ACACA, ACADVL, ACAT1, ACBD5, ACMSD, ACOT8, ACOX2, ACSBG2, ACSS2, ACTB, ACTG1, ACTR1B, ADAM12, ADAMTS15, ADAMTS7, ADCY1, ADGRE5, ADH1B, ADRB1, AGPAT2, AJM1, AK9, AKAP9, AKR1A1, ALDH5A1, AMDHD2, AMFR, ANAPC11, ANKRD36, AOPEP, AP1B1, AP5S1, APBB1, APEX1, APOBEC2, APOD, APRT, AQP4, AQP7, ARAF, ARF5, ARFRP1, ARHGDIA, ARHGEF2, ARHGEF3, ARID3A, ARL16, ARL3, ARL6IP4, ARRB2, ARRDC1, ART1, ARV1, ASAP3, ASB10, ASB14, ASB8, ATAD3A, ATF6B, ATG16L2, ATG4D, ATP1B1, ATP2A2, ATP2B4, ATP5F1C, ATP5F1D, ATP5IF1, ATP5MC1, ATP5MC3, ATP5ME, ATP5MG, ATP5MK, ATP6V0B, AZIN2, B2M, B3GALT2, B3GAT2, B4GALNT2, B4GALNT3, BASP1, BCAM, BCKDK, BCL11A, BCL3, BCO2, BCS1L, BHLHE40, BLVRB, BMP7, BMX, BOLA3, BOP1, BRIX1, BRK1, BSG, BZW2, C14orf119, C14orf180, C15orf61, C16orf86, C17orf78, C1R, C1RL, C1S, C1orf174, C1orf35, C22orf23, C2orf68, C3, C3orf18, C5orf15, C6orf136, CA1, CACNA1A, CACNB2, CALCOCO2, CAMKMT, CAPN10, CBR1, CBR3, CC2D1A, CCDC106, CCDC141, CCDC159, CCDC179, CCDC28B, CCDC71, CCDC85A, CCDC9B, CCL2, CCND3, CCR9, CD276, CD58, CDC37, CDC42, CDC42EP1, CDCA2, CDH18, CDH4, CDIP1, CDK18, CDK2AP2, CDK5RAP3, CDK6, CDPF1, CDR2L, CEACAM19, CENPT, CERS4, CES2, CFAP418, CFD, CHCHD10, CHL1, CHRNA7, CHRNB3, CIAO2B, CIAPIN1, CIT, CITED2, CKM, CLASRP, CLCF1, CLEC12A, CLMB, CLNK, CLPTM1, CMC2, CMTR2, CNN2, CNPPD1, CNTNAP3, CNTNAP3B, COA4, COA6, COASY, COL15A1, COL3A1, COL6A2, COL6A3, COMTD1, COPS6, COQ10A, COQ7, COQ8A, COQ8B, CORIN, CORO6, COX11, COX17, COX20, COX4I1, COX5A, COX5B, COX6A2, COX6B1, COX7A1, COX7C, COXFA4L2, CPNE5, CPNE7, CPS1, CPTP, CRACR2B, CRAT, CREB3, CREB3L1, CRELD2, CRIP2, CRIP3, CRLF1, CRLS1, CRYM, CS, CSK, CSKMT, CSRP3, CSTF1, CTNNBIP1, CUTA, CWC25, CXCL12, CXorf38, CYBA, CYC1, CYCS, CYP2R1, CYP4V2, D2HGDH, DAND5, DBR1, DCDC1, DCN, DCP1A, DCXR, DDA1, DDOST, DDRGK1, DDT, DENND2B, DEXI, DGKA, DHPS, DHRS7B, DISC1, DMAC2, DNAH11, DNAH2, DNAH3, DNAJA3, DNAJB1, DNAJC19, DNAJC28, DNAJC8, DNASE1L1, DNM1, DNPH1, DOCK6, DOP1B, DPAGT1, DPF3, DPM2, DPM3, DPP6, DRAP1, DRC4, DRC9, DUOX1, DUS3L, DUSP1, DUSP22, DYNC2I2, DYRK3, E4F1, ECSIT, EDF1, EFHC2, EHD4, EID2B, EIF2B3, EIF2B4, EIF5A, ELF3, ELOA, ELP5, EMC6, EML1, EMP2, EMP3, ENO1, ENO3, ENO4, ENOSF1, EPB41, EPHB1, EPM2AIP1, EPN2, EPOR, ERBB2, ERCC1, ESRRA, ETNPPL, ETS1, ETS2, ETV6, EVA1A, EXD1, EXOC7, F3, FAAH, FABP3, FABP4, FABP5, FAHD1, FAHD2B, FAM107A, FAM110D, FAM151A, FAM219B, FAM43A, FAM76A, FANCC, FARSA, FBLIM1, FBXL15, FBXL22, FBXL8, FBXO17, FBXO44, FBXO46, FBXO47, FBXO6, FBXW7, FBXW8, FCGRT, FGF12, FGF7, FHL2, FHL3, FIGN, FKBP2, FLII, FLOT1, FLOT2, FLYWCH1, FLYWCH2, FN1, FN3K, FN3KRP, FNBP4, FOXB1, FRK, FSD2, FUCA2, FUZ, FYCO1, FYRD1, G0S2, G6PD, GAB2, GADD45B, GALNTL6, GAMT, GAN, GAS2, GATD1, GBP4, GCAT, GDPD1, GEM, GGT7, GHRL, GIPR, GJA1, GLCE, GLIS2, GMEB1, GNG11, GNG7, GNL3, GOLGA6L7, GON7, GOT1, GOT2, GP1BA, GPANK1, GPATCH4, GPC5, GPD1, GPI, GPLD1, GPR157, GPR17, GPR22, GPRC5B, GPRC5C, GPT, GPT2, GPX3, GPX4, GRAMD1A, GRAMD1B, GRIK2, GRIN2D, GRK5, GRM8, GRXCR2, GSS, GSTK1, GSTM4, GTPBP3, GUCY2C, GZF1, H1-0, H2BC21, H3-3A, HACL2, HAUS8, HCFC1R1, HDAC1, HDAC11, HDAC5, HDDC3, HEATR5B, HEY2, HGSNAT, HIF3A, HIGD1B, HINT2, HIVEP3, HMBS, HMGN3, HMOX2, HNRNPA1L3, HOOK2, HPS4, HRH2, HSDL1, HSF1, HSF4, HSPA12A, HSPA6, HSPB1, HSPB7, HTR4, HTRA3, IAH1, ICA1, ICMT, ID3, IDH1, IDH2, IDH3A, IDH3B, IDO1, IER5L, IFITM2, IFITM3, IFNLR1, IFRD2, IFT172, IFT25, IGFBP6, IGFBP7, IGHMBP2, IL13RA1, IL17RB, IL17RD, IL1RAPL1, IL20RA, IL27RA, IMP4, IMPA2, INPP5B, INPP5J, IQCH, IQGAP2, IQSEC1, IRF2, IRX3, ISOC1, ITFG2, ITGA3, ITGAL, ITPKC, ITPRID1, JUNB, JUP, KANK2, KANK4, KAT5, KAT8, KCNJ2, KCTD21, KDELR1, KIAA1143, KIF22, KIFC3, KLF6, KLHDC3, KLHDC8B, KLHL21, KLHL22, KLHL31, KLRG1, KNG1, KRTAP10-4, KY, KYAT1, LAMA1, LAMA5, LARP6, LBH, LCLAT1, LDAF1, LDHA, LDHD, LGI1, LHFPL6, LIN7B, LMAN1L, LMBR1L, LMNA, LNPK, LOC102724023, LOXL1, LOXL2, LPAR5, LPCAT3, LPCAT4, LRATD1, LRP1, LRP4, LRP5, LRRC10, LRRC14B, LRRC2, LRRC20, LRRC39, LRRFIP1, LRRTM3, LRSAM1, LRTM1, LSAMP, LSM2, LTAP1, LYRM7, LYSMD3, LZIC, LZTFL1, MACROD1, MAN1C1, MAN2A2, MANEA, MAP1LC3A, MAP2K1, MAP2K6, MAP3K11, MAP3K14, MAPKAPK2, MAPKAPK3, MASP1, MAST2, MBOAT1, MCAT, MCEE, MCRS1, MCTP2, MED1, MED11, MED19, MED22, MED25, MED29, MEF2C, MEIS1, MEIS2, MEP1B, MFHAS1, MFSD11, MGP, MICALL1, MICOS13, MID1IP1, MIF4GD, MIMS2, MINDY1, MISFA, MKRN3, MLST8, MLXIPL, MMACHC, MMD, MMP15, MOG, MON1A, MORF4L1, MPDU1, MPG, MPP3, MPST, MPZL2, MPZL3, MREG, MRPL14, MRPL20, MRPL24, MRPL28, MRPL34, MRPL41, MRPL43, MRPL52, MRPL55, MRPS10, MRPS11, MRPS12, MRPS14, MRPS18B, MRPS21, MRPS26, MRPS34, MRPS7, MS4A13, MTA1, MTCH1, MTFMT, MTHFR, MTSS2, MTX1, MUL1, MUS81, MVB12A, MYDGF, MYH13, MYH7B, MYL3, MYL6, MYL9, MYO1E, MYO9B, MYOCD, MYPOP, MZF1, NAA38, NANS, NAPA, NAPRT, NAT9, NAV1, NDC80, NDOR1, NDRG2, NDRG3, NDUFA1, NDUFA12, NDUFA3, NDUFA6, NDUFAB1, NDUFB1, NDUFB3, NDUFB4, NDUFB9, NDUFC1, NDUFS2, NDUFS3, NDUFS7, NDUFS8, NDUFV1, NECAP1, NECTIN1, NEIL1, NEURL2, NFKBIL1, NHLRC2, NHSL3, NIP7, NIPSNAP3B, NIT1, NKX2-5, NLGN1, NME3, NME6, NMNAT1, NMRAL1, NMRK2, NMT1, NOMO2, NOMO3, NOSIP, NPEPL1, NPIPB11, NPTX2, NR0B2, NR4A1, NR4A3, NRP1, NRSN2, NRTN, NSUN5, NT5C, NT5C3B, NTM, NTMT1, NUBP1, NUCB1, NUDT12, NUDT4, NUDT8, NUTM2G, NXN, NXT1, OARD1, OAZ2, OBSL1, OCEL1, OPCML, OPLAH, OTUB1, P3H4, P4HA3, PACSIN3, PADI2, PAFAH1B2, PAIP2B, PAQR5, PAQR9, PARP16, PATJ, PAXX, PBX1, PCOLCE, PDCD5, PDE1C, PDE4A, PDGFRB, PDIA5, PDIK1L, PDK2, PDPN, PDXDC1, PDZD11, PEA15, PERM1, PES1, PEX10, PEX11B, PFDN2, PFDN5, PFDN6, PFKFB2, PFKM, PFN1, PGAM2, PGM1, PGP, PGPEP1, PHACTR3, PHF1, PHF7, PHKG1, PHKG2, PHLDB3, PHTF2, PIGH, PIGW, PIN1, PIP4K2C, PITHD1, PITPNM2, PKM, PKNOX2, PLA2G2A, PLCD3, PLCG1, PLEKHA5, PLEKHA7, PLEKHH3, PLEKHJ1, PLIN3, PLIN5, PLN, PLP2, PLPP7, PLS1, PLXNC1, PMP22, PMVK, PNKD, PNKP, PNRC2, POFUT4, POLD4, POLM, POLR2E, POLR2F, POLR2G, POLR2H, POLR2I, POLRMT, POMT1, PPARGC1B, PPFIBP1, PPIL1, PPIL3, PPOX, PPP1CC, PPP1R12B, PPP1R13L, PPP1R16A, PPP1R17, PPP1R1A, PPP1R1C, PPP1R3C, PPP2R5C, PRADC1, PRDM16, PRELID1, PRELID2, PRKACA, PROSER2, PRR11, PRR12, PRXL2C, PSMA7, PSMA8, PSMB3, PSMC3, PSME2, PTGES2, PTMA, PTOV1, PTP4A3, PTPA, PTPRO, PTPRU, PYGM, PYGO1, PYM1, PZP, QPCTL, QPRT, QTRT1, RAB11A, RAB11B, RAB24, RAB26, RAB29, RABAC1, RABGGTA, RAD23A, RALA, RALY, RALYL, RANBP1, RANGRF, RAP1GAP2, RAPGEFL1, RAPH1, RASGRP3, RASL12, RASSF3, RBFOX1, RBFOX2, RBIS, RBL1, RBM4B, RBPMS2, RBX1, RCAN1, RCC1, RCCD1, RCSD1, RD3L, RETSAT, RFX2, RFXANK, RHBDD3, RHOD, RHOF, RHOT1, RHOT2, RILP, RITA1, RMI1, RNASE1, RNASEH2C, RNF122, RNF125, RNF157, RNF167, RNF181, RNF207, RNF5, RNPEP, ROGDI, RP1, RPL12, RPL13A, RPL22, RPL27, RPL27A, RPL38, RPL3L, RPLP0, RPLP2, RPS13, RPS14, RPS17, RPS18, RPS27, RPS28, RPS8, RRAD, RSAD1, RSU1, RTKN, RTL8C, RTN2, RTN4RL1, RUVBL1, RYR2, S100A10, S100A11, S100A16, S100A4, S100PBP, S1PR3, SAMD1, SAMD10, SAP130, SAT2, SBK1, SCAMP3, SCIMP, SCN1A, SCPEP1, SCRN2, SCUBE3, SDF2, SDHB, SDK1, SDR39U1, SEC14L2, SEC14L5, SEC61B, SEL1L3, SELENBP1, SELENOK, SELENOM, SELENOS, SEMA3A, SEMA4B, SEMA4C, SEMA4G, SEMA6A, SEPTIN14, SEPTIN6, SERF2, SERHL2, SERPINB1, SERPINE1, SERPINF1, SERPING1, SF3A2, SF3A3, SFXN2, SGCB, SGF29, SGSM1, SGTA, SH3KBP1, SH3RF2, SHARPIN, SHISA4, SHMT1, SHTN1, SIGIRR, SIGMAR1, SIPA1L3, SIRT2, SIRT4, SIRT6, SLC12A7, SLC16A7, SLC18B1, SLC1A2, SLC24A3, SLC25A11, SLC25A37, SLC25A39, SLC25A4, SLC27A4, SLC27A5, SLC29A1, SLC2A4, SLC33A2, SLC35E4, SLC36A2, SLC38A4, SLC38A7, SLC39A13, SLC41A1, SLC4A3, SLC51A, SLC6A16, SLC8A1, SLCO5A1, SMCO1, SMDT1, SMG9, SMPD1, SMTN, SMTNL2, SMYD1, SMYD4, SNAP23, SNAPC5, SNAPIN, SNRPA1, SNRPC, SNRPD2, SNRPG, SNTG2, SNU13, SNX6, SOCS3, SORD, SPACA6, SPAG7, SPARC, SPATA12, SPATA20, SPATA24, SPC24, SPDYE1, SPDYE2B, SPDYE5, SPHKAP, SPNS1, SPSB3, SPTBN4, SPTBN5, SPTLC3, SREBF1, SRP9, SRSF2, SRSF3, SSBP3, SSNA1, ST3GAL2, STAG3, STARD7, STAT3, STEAP1B, STEAP2, STPG1, STX10, STXBP6, SUFU, SUGP1, SUMF2, SUOX, SWSAP1, SYF2, SYNGR1, SYNM, SYT7, TAF6L, TAGLN2, TBC1D2B, TBX20, TCEA2, TCEA3, TCEAL1, TCEAL8, TCEAL9, TCERG1L, TCF24, TCHP, TCTA, TEAD2, TECR, TENT5C, TESC, TET1, TEX2, TF, TFPT, TGFA, TICAM1, TIGD7, TIMCC, TIMM13, TIMM44, TIMM50, TIMM8B, TIMP1, TINAGL1, TINF2, TKT, TLE2, TLN2, TM2D3, TM4SF1, TMA7, TMED4, TMED9, TMEFF2, TMEM11, TMEM120A, TMEM120B, TMEM126B, TMEM127, TMEM138, TMEM143, TMEM147, TMEM14A, TMEM150A, TMEM168, TMEM179B, TMEM220, TMEM223, TMEM38A, TMEM51, TMEM63A, TMEM63B, TMEM65, TMEM69, TMSB10, TOB1, TOB2, TOGARAM2, TOM1, TOMM40, TOR2A, TOR4A, TPM2, TRABD, TRAM2, TRAPPC1, TRAPPC2L, TRERF1, TRIM65, TRIP10, TRIQK, TRMT2A, TRMU, TRNAU1AP, TRPM1, TRPM4, TRPM7, TRPT1, TSLP, TSPEAR, TSPO, TTC3, TTLL1, TTYH2, TUBA4A, TUFM, UAP1, UBAC1, UBE2L3, UBE2O, UBQLN2, ULK3, UNC45A, UNC5B, UQCC5, UQCR11, UQCRFS1, UQCRH, URM1, UROD, USF1, USHBP1, USP39, UTP11, VASP, VIM, VIPR2, VMA12, VPS28, VPS35, VPS4A, VPS51, VSIR, VWA3A, WBP2, WDR18, WDR62, WDR77, WDR83, WDR88, WNK1, WWOX, XRCC6, XYLT2, YBX1, YIPF2, YWHAH, ZBED4, ZBTB43, ZC3H7B, ZFP14, ZFP64, ZFP82, ZFTRAF1, ZKSCAN7, ZMPSTE24, ZMYM3, ZNF146, ZNF165, ZNF213, ZNF224, ZNF230, ZNF233, ZNF250, ZNF256, ZNF260, ZNF30, ZNF302, ZNF329, ZNF331, ZNF395, ZNF425, ZNF428, ZNF446, ZNF487, ZNF526, ZNF540, ZNF552, ZNF554, ZNF555, ZNF559-ZNF177, ZNF565, ZNF566, ZNF573, ZNF586, ZNF592, ZNF638, ZNF671, ZNF69, ZNF710, ZNF714, ZNF749, ZNF75A, ZNF76, ZNF784, ZNF790, ZNF823, ZNF852, ZNRF1, ZNRF2, ZNRF3, ZPBP, ZSCAN1, ZSCAN23, ZSWIM7

Column: NIHMS1835045-supplement-Supp_table_11_2.xlsx-control_PKP2-Gene
Genes (477): A4GALT, ABCB9, ABCG1, ACSS2, ACTG1, ADAMTS7, ADAR, ADGRE5, AHDC1, AKAP9, ANP32A, ANP32E, AP5S1, APEX1, APOBEC2, AQP4, ARFGAP3, ARHGEF2, ARHGEF40, ARPC5, ASAP3, ASB10, ATAD3A, ATG4D, ATP1A1, ATP1B1, ATP2B4, ATP5F1E, ATP5ME, ATP6V0B, ATP6V0E1, B3GALT2, B4GALNT3, B4GALT3, BCL11A, BCL3, BCL7C, BHLHE40, BLVRB, BRD2, BSG, BZW2, C2orf68, C6orf136, CALCOCO2, CALU, CAMK1D, CAMKMT, CAND2, CASC3, CBR3, CBX3, CCDC12, CCDC28B, CCDC9B, CCL2, CCR9, CD58, CD63, CDC37, CDC42, CEACAM19, CERS4, CES2, CHPF, CIAO1, CIAO2B, CKM, CLPTM1, CNN2, CNPPD1, CNTNAP3, COL15A1, COL6A2, COMTD1, CORO6, COX20, COX5A, CPTP, CREB3, CRIP2, CSK, CSKMT, CUEDC1, CWC25, CXADR, CXorf38, CYB5R3, CYC1, DAB2IP, DAPK3, DCP1A, DDA1, DDX21, DENND2B, DENND5A, DIPK1A, DISC1, DMAC2, DMPK, DNAH3, DNAJB1, DNASE1L1, DOP1B, DRAP1, DUOX1, E4F1, ECSIT, EHD4, EIF2B4, EIF2S2, ELP5, EML1, ENDOV, ENO1, ENO3, EPB41, EPOR, ERBB2, ERCC1, ESRRA, ETNPPL, ETS1, ETV6, FAHD1, FARSA, FASTKD4, FBXL15, FGD6, FKBP2, FLOT1, FLYWCH1, FLYWCH2, FNBP4, FPGS, FSD2, FUCA2, FYCO1, G0S2, G6PD, GALK1, GAS2, GATA4, GDPD1, GEM, GGT7, GIPR, GJA1, GNG7, GNL1, GOLGA2, GPI, GRAMD1A, GRAMD4, GRIP2, GSS, GTF3C2, GYPC, GYS1, GZF1, HAND2, HAX1, HDAC11, HDIP1, HES1, HGSNAT, HMGXB4, HMOX2, HOOK2, HRC, HRH2, HS1BP3, HSPA6, HSPA9, HSPB7, ICA1, IDH2, IFFO1, IFRD2, IGFBP7, IGHMBP2, IL13RA1, INPP5J, ISOC1, ITGA3, JMJD6, JUNB, JUP, KBTBD11, KCNMA1, KCTD10, KDELR1, KEAP1, KIAA0040, KIFBP, KIFC3, KLHL21, KPNB1, LAMA5, LDHA, LHFPL6, LITAF, LMNA, LOXL1, LPCAT4, LRP1, LRP4, LRRC14B, LRRFIP1, LRSAM1, LTAP1, MAN1C1, MAP2K3, MAP2K7, MAP3K11, MAP3K14, MAP3K8, MAPKAPK3, MBOAT1, MCEE, MCRS1, MCTP2, MDC1, MED31, MEIS1, MEIS2, MFHAS1, MGP, MICOS13, MID1IP1, MLST8, MMACHC, MOG, MPG, MROH8, MRPL14, MRPL52, MRPS12, MRPS34, MRRF, MSI1, MSN, MTA1, MTSS1, MTSS2, MUS81, MYADM, MYDGF, MYH7B, MYL6, MYL9, MYO1E, MYO9B, MYOCD, NAA38, NAPA, NARS1, NAV1, NDRG3, NDUFA12, NDUFA6, NDUFAF8, NDUFB9, NDUFS2, NDUFS8, NDUFV1, NES, NIPSNAP3A, NIPSNAP3B, NIT1, NKX2-5, NMRK2, NMT1, NOMO1, NOMO2, NRP1, NTMT1, NUBP1, NUCB1, NUDC, NXN, OARD1, OBSL1, OPTN, OTUB1, P4HA3, PAQR5, PARP1, PDE1C, PDE4A, PDE4B, PDGFRB, PEX10, PFKM, PGAM2, PGM1, PGPEP1, PHF1, PHLDB3, PITPNC1, PITPNM2, PKM, PKP4, PLEKHG5, PLEKHJ1, PLP2, PLPP7, POLM, POLR3D, POMT1, PPARGC1B, PPP1R12B, PPP1R13L, PPP1R16A, PPP1R1C, PPP1R8, PPP2R5C, PPP4C, PRADC1, PRKACA, PRR12, PRRC2B, PSMB3, PTGES2, PTGIS, PTMA, PTPA, PYGM, QPRT, RAB26, RABAC1, RABGGTA, RAD23A, RALYL, RASGRP3, RASSF3, RBM4B, RBPMS2, RBX1, RCAN3, RELB, RFX5, RGS3, RHBDD3, RHBDF2, RHOA, RHOT1, RNF122, RNF125, RNF5, RPL38, RPL3L, RPLP2, RPS18, RPS6KA3, RPS6KB2, RPS6KL1, RPS8, RRAD, RSL1D1, RSU1, RWDD1, SBK1, SCART1, SCPEP1, SCUBE3, SEC61A1, SEC61B, SELENOK, SELENOS, SEPTIN1, SERINC2, SERPINE1, SERTAD1, SGCB, SHARPIN, SHISA4, SIRT6, SLC12A7, SLC27A6, SLC2A4, SLC2A6, SLC35B1, SLC38A7, SLC41A1, SLC4A3, SMARCD3, SMTNL2, SMYD1, SNRPD2, SNU13, SOCS3, SPACA6, SPAG7, SPDYE5, SPHKAP, SREBF1, SRF, SRSF10, SSR2, ST3GAL2, ST6GAL1, STAG3, SUMF2, SUMO2, SYNM, SYPL2, TBX20, TEAD2, TESC, TEX2, TFRC, TGFB1, THEM4, TICAM1, TIGAR, TIGD7, TIMM17A, TIMP1, TKT, TLE2, TMEM127, TMEM147, TMEM179B, TMEM223, TMEM38A, TMEM53, TMEM63A, TMEM63B, TMEM65, TMEM87B, TMUB1, TOB2, TOGARAM2, TOM1, TPM2, TPM4, TRAM2, TRIP10, TRPC4, TRPM4, TRPT1, TSLIG3A, TTYH2, TUBA4A, TUBG1, TUBG2, UBE2O, UBTD1, UNC45B, UNC5B, UPF2, UQCRFS1, UQCRH, URM1, USP39, VASP, VDAC1, VPS35, XBP1, XRCC6, YARS1, YWHAZ, ZC3H7B, ZCCHC2, ZFP82, ZHX3, ZMPSTE24, ZNF16, ZNF260, ZNF335, ZNF565, ZNF566, ZNF592, ZNF76, ZNF766, ZNRF1

Column: NIHMS1835045-supplement-Supp_table_11_2.xlsx-control_PVneg-Gene
Genes (136): ABCA7, ABCB9, ADAMTS15, AKAP9, AQP7, ARHGEF3, ASB10, ATAD3B, ATF6B, ATG2A, BLVRB, C6orf136, CACNB2, CCDC12, CCDC9B, CCNL1, CDC37, CDH4, CDK11A, CIRBP, CLASRP, CLCN5, CNN2, CNTNAP3, CORO6, CXorf38, CYC1, DCP1A, DMAC2, DMPK, DNAJC16, ECSIT, EIF2B4, ENO3, EPHB1, EXPH5, FAM219B, FGF12, FHL2, GAS2, GDPD4, GGT7, GLCE, GNG7, GPI, GPT, GYS1, HDAC1, HIVEP3, HMOX2, HSF4, HSPA12A, HSPA6, HSPB7, IDH2, IGFBP7, IL17RB, IL1RAPL1, INPP5J, ITFG2, JUP, LPCAT4, LRP1, MAN2A2, MAP2K1, MAP3K14, MAPKAPK3, MCEE, MICAL3, MPP3, MTA1, MTCH1, MTHFR, MYBPC3, MYH6, MYL6, MYO9B, MYOCD, NAPA, NDUFAB1, NDUFS2, NDUFV1, NIPSNAP3B, NMT1, NOMO1, PDE1C, PDE4A, PDPN, PFKM, PHF1, PHF20, PITPNM2, PPARGC1B, PPP1R13L, PPP1R16A, PRDM16, PRKACA, PYGM, PZP, RAB3A, RAD23A, RBFOX1, RHBDD3, RHOT1, RHOT2, RPL3L, RPS28, RSU1, RUVBL1, SCPEP1, SF3A2, SLC29A1, SLC41A1, SLC4A3, SNRNP70, SPAG7, SPDYE2B, SPHKAP, SRF, SRSF4, SUGP2, TESC, TINAGL1, TMEM38A, TNNT2, TOM1, TPM2, TRABD, TRNAU1AP, UPF2, VASP, VPS35, XRCC6, ZNF566, ZNF593, ZNF76

Column: NIHMS1835045-supplement-Supp_table_11_2.xlsx-control_RBM20-Gene
Genes (93): ABCB9, AP1S2, APEX1, AQP4, AQP7, ARHGEF39, ARID3A, ATP2B4, B4GALNT3, BDNF, BEST3, CCL2, CEP128, CFAP92, CFTR, CLIC5, CNN2, CNTN2, COL15A1, COL25A1, COMTD1, CREB3, DMPK, DNASE1L1, EMC3, ESRRA, EXPH5, FGF12, FRMD4A, FSD2, G0S2, GALNTL6, GCLM, GEM, GJA1, GMEB1, GNAI3, GPC5, GPC6, GPI, GRXCR2, GTF2IRD2B, HRH2, HSPA6, IDH2, ITFG2, KRTAP10-4, LRP1, LRRTM4, LSAMP, MAPKAPK3, MON1A, MRPL48, MVB12A, MYH7, MYO1E, MYT1L, NGF, NRP1, PAWR, PDE4A, PDE4B, PGM1, PHACTR3, PKNOX2, PLN, POLA2, PPP1R1C, PRELID2, RAB26, RALYL, RBM4B, RNF125, RPL3L, RSU1, SCPEP1, SCYL1, SFI1, SMYD1, SNRPG, TEX2, TIMCC, TLL2, TMEM143, TOX, TRNAU1AP, TSPEAR, UGDH, WDR62, WWOX, ZBTB43, ZNF565, ZNF76

Column: NIHMS1835045-supplement-Supp_table_11_2.xlsx-control_TTN-Gene
Genes (395): A2M, ABCA7, ABCB9, ACMSD, ACTB, ACTG1, ADAM12, ADGRE5, ADRB1, AKAP9, ANKRD36, APEX1, APOBEC2, ARFGAP3, ARHGEF3, ARID3A, ARL16, ARL3, ARRDC1, ASAP3, ASB10, ATP2B4, ATP2C2, ATP5IF1, ATP5MC1, ATP5ME, AURKAIP1, B3GAT2, B4GALNT2, B4GALNT3, BCL11A, BHLHE40, BLVRB, BOLA3, BRF1, BSG, BZW2, C17orf78, C1orf35, C2orf68, CA1, CACNB2, CALU, CAMKMT, CAP2, CCDC12, CCDC179, CCDC71, CCDC9B, CCL2, CD276, CD58, CD63, CDC37, CDC42, CDH4, CEACAM19, CENPT, CERS4, CES2, CHPF, CIAO2B, CKM, CLASRP, CLNK, CNN1, CNTNAP3, COMTD1, COPS6, CORO6, COX5A, CPS1, CPTP, CREB3, CREB3L1, CRIP2, CRKL, CSRP3, CWC25, CXADR, CXXC1, CXorf38, CYC1, DISC1, DMAC2, DNAJA3, DNAJB1, DOP1B, DPAGT1, DUS3L, DUSP1, DUSP22, DUSP3, EDF1, EEF2K, EHD2, EHD4, EMC8, EML1, EMP2, ENDOV, ENO1, ENO3, ENO4, EPB41, EPOR, ESRRA, ETNPPL, EXPH5, FABP3, FABP4, FAM219B, FAM76A, FBLIM1, FBXO44, FBXO46, FLOT1, FLT3, FN1, FOS, FUCA2, G0S2, G6PD, GADD45B, GALNTL6, GAPDH, GARIN1A, GAS2, GCLM, GEM, GGT7, GJA1, GMEB1, GNG7, GPI, GPRC5B, GPS2, GPT, GRAMD1A, GRK5, GSS, GTF2F1, H1-0, H2BC21, H2BC5, HACL2, HCFC1R1, HDAC1, HDAC11, HIVEP3, HMOX2, HOOK2, HRH2, HSF4, HSPA1A, HSPA1B, HSPA6, HSPA9, HSPB1, HSPB7, IDH2, IFRD2, IL17RB, INPP5J, ISOC1, ITFG2, ITGA3, JUNB, JUP, KBTBD11, KIFC3, KLF6, KLHL21, LAMA5, LDHA, LHFPL6, LIN7B, LIX1L, LMNA, LOC102724023, LPCAT4, LRP1, LRRC10, LRRC14B, LRRC17, LRSAM1, MAN1C1, MAP2K1, MAP3K11, MAP3K14, MAPKAPK3, MCRS1, MCTP2, MEIS1, MEIS2, MID1IP1, MLXIPL, MMP15, MPG, MRPL14, MRPL34, MRPS12, MSRB1, MTA1, MTCH1, MTSS2, MUS81, MYL3, MYL6, MYO9B, MYT1L, NAPA, NAPRT, NDUFA3, NDUFS2, NDUFV1, NEIL1, NIPSNAP3B, NKX2-5, NMRK2, NMT1, NR4A1, NR4A3, NRTN, NUDT4, NXN, OS9, OST4, PAXX, PBX1, PEX10, PFDN5, PFDN6, PFKFB2, PFKM, PGAM2, PGM2L1, PHF1, PIM3, PITPNM2, PKM, PKNOX2, PKP4, PLA2G2A, PLN, PMP22, PNRC1, POFUT4, POLD2, POR, PPARGC1B, PPIG, PPP1R13L, PPP1R16A, PPP1R1C, PPP1R3C, PRRC1, PRRC2B, PSMA7, PSME2, PTBP1, PTGES2, PTMA, PTOV1, PTP4A3, PYGM, QRFPR, RAB26, RABAC1, RAPGEFL1, RASSF3, RBFOX1, RBX1, RCAN1, RCAN3, RCC1, RCCD1, RELB, RHOA, RHOF, RHOT1, RHOT2, RNASE10, RNF122, RNF167, RNF181, RNF220, ROBO2, RPL13A, RPL21, RPL27, RPL34, RPL3L, RPL7, RPLP2, RPS17, RPS27, RPS28, RPS6KB2, RSU1, RTL8C, RUSC1, S100A10, S100A16, SBK1, SCART1, SCPEP1, SEC61A1, SEC61B, SELENOK, SELENOM, SELENOS, SERF2, SERPINE1, SF3A2, SGSM1, SHISA4, SIPA1L3, SIRT6, SLC12A7, SLC25A6, SLC27A5, SLC29A1, SLC2A4, SLC33A2, SLC4A3, SMPD1, SMTN, SMTNL2, SMYD1, SNRPA1, SNRPD2, SNRPG, SNU13, SOCS3, SPACA6, SPAG16, SPDYE1, SPDYE2, SPDYE2B, SPDYE5, SPHKAP, SREBF1, SRRM5, SSNA1, STAT3, STEAP2, STOML2, STX10, STXBP6, SUMF2, SYNM, SYT12, TBX20, TCEA2, TCEA3, TEAD2, TESC, TEX2, THAP7, TIMM44, TIMP1, TLE2, TLL2, TM4SF1, TMA7, TMEM168, TMEM38A, TMEM63B, TMEM65, TMEM70, TNNT2, TOB1, TOGARAM2, TOM1, TPM2, TRABD, TRIP10, TSLP, TTYH2, TUFM, UQCR11, URM1, UROD, USP39, VPS35, XRCC6, YWHAZ, ZBTB43, ZMPSTE24, ZNF260, ZNF331, ZNF565, ZNF574, ZNF583

Column: NIHMS1835045-supplement-Supp_table_54.xlsx-LMNA_control-Gene
Genes (334): ABCC4, ABCD3, ACSM5, ADRA1B, AFF3, AGMO, AHNAK, AHRR, AJAP1, AKT3, ALK, ANK3, ANKDD1B, ANKRD11, ANKRD36, ANKRD36C, ANKS1B, ANLN, AP1S2, APBB2, APCDD1, APOLD1, ARAP2, ARGLU1, ARHGAP31, ARHGEF26, ARL15, ASAP2, ASIC1, ATG2B, ATP10A, ATP11C, BABAM2, BACH2, BBS2, BCL2, BCR, BDP1, BICC1, BLTP1, BMP4, C14orf132, C1orf21, C2CD5, C2orf92, C3orf70, C9orf153, CAB39L, CARMIL1, CASD1, CCDC102B, CCDC7, CDADC1, CFH, CHD6, CHD7, CHST3, CHST9, CLASP1, CLEC11A, CLMN, CMIP, CNTFR, CNTN4, CNTRL, COL20A1, COL21A1, COL4A1, COL4A2, COL4A3, CORO2B, CPAP, CRACD, CRADD, CTBP2, CTDSPL, CTSF, CYP27C1, CYP7B1, DAGLA, DDAH1, DGKB, DIP2C, DMTF1, DNAH5, DOCK1, DOCK9, DPY19L3, DYNC2LI1, EFR3A, EGFR, EHBP1, ELF1, ELMO1, ELN, ELP4, EPG5, FAM135B, FER, FGD4, FGF14, FIGN, FKBP5, FMNL3, FNDC3A, FOLH1, FOXJ2, FOXO1, FOXO3, FRAS1, GABBR1, GALNT10, GALR1, GEMIN8, GHR, GINS3, GLI3, GLIS3, GNAS, GOLGA8A, GPR161, GPR17, GRB10, GRIA1, GRIA3, GRID2, GRIK2, GRIN2A, HACE1, HBA2, HBB, HEG1, HEPH, HIP1, HIVEP3, HLCS, HMCN1, HS3ST2, HS3ST4, HS6ST3, IFI44, IFT122, IGFBP3, IKZF2, IL1RAPL2, IP6K3, IRAK3, IRS2, ITGA1, JAK1, JHY, KANK4, KCNMA1, KCNQ5, KCTD1, KCTD3, KIAA1217, KIF13B, KIF5C, KITLG, KLF15, KLF7, LAMA3, LENG8, LIMA1, LMF1, LMOD1, LONRF1, LRMDA, LRRC1, LRRC7, LRRK2, MAMDC2, MAML3, MAN2A1, MAP2, MAPK1, MBOAT2, MCOLN3, MED13L, MEGF6, MEOX2, MGMT, MKLN1, MMP17, MMP28, MOB3B, MRC1, MYCBP2, MYO15B, MYO1D, MYO1E, MYO7B, NAALADL2, NAV2, NBPF26, NBPF9, NCAM1, NCOA2, NEDD4, NEGR1, NFATC2, NKAIN3, NOX4, NPIPB5, NPNT, NPPA, NPPB, NRG3, NRXN1, OGFRL1, OSBPL6, OSBPL9, P2RY12, P3H2, PACSIN2, PAG1, PALM2AKAP2, PARD3, PCMTD2, PCOLCE2, PDCD1LG2, PDZD2, PHF12, PHF14, PHLDB1, PIEZO1, PIK3CA, PIP4K2A, PKN2, PLCB1, PLCE1, PLCH1, PLEKHG1, PLEKHH2, PLSCR4, PLXNA2, PLXND1, POC1B, PPM1B, PRICKLE2, PRIMPOL, PRKAR1B, PRKX, PTBP2, PTK2, PTPDC1, PTPN13, PTPN14, PTPN21, PTPRG, PTPRJ, RAB11FIP3, RAB8B, RBMS1, RBMS3, RBPMS, RFTN2, RFX3, RGS12, RORA, RPGR, RPS6KC1, RPTOR, RUFY3, SAP25, SCN7A, SENP7, SEZ6L, SFXN5, SH3BGRL, SH3RF3, SHOC1, SHROOM4, SIPA1L1, SLC16A12, SLC22A15, SLC22A23, SLC2A9, SLC35F1, SLC5A7, SLC66A2, SLITRK4, SMAP2, SMARCA1, SORCS2, SPRED2, SPSB1, SSX2IP, STK17B, STK32B, SULF1, SULT1C4, SUSD4, SYBU, TACC1, TANC2, TBC1D32, TCF12, TEAD1, TFDP2, THSD7A, TMEM132B, TMEM132C, TMEM50B, TNS3, TRABD2B, TRIO, TSC22D2, TSC22D3, TTC39B, TTC39C, ULK2, USP53, WDFY3, WNK3, WNK4, XKR6, XPC, XPO1, XYLT1, YLPM1, YPEL1, ZBTB16, ZCCHC7, ZDHHC21, ZFAND5, ZFYVE28, ZMAT1, ZNF471, ZNF516, ZNF536, ZNF652, ZNF704
